Paper: PMC8192774
Gene lists read by software from the paper's tables and supplementary files (Rummagene). Names were converted to human gene symbols, whatever the organism studied; row order is not kept.

Column: 41598_2021_91934_MOESM2_ESM.xlsx-Receptor_Ligand-Differential_methylation_of_G-protein_coupled_receptor_signaling_genes_in_gastrointestinal_neuroendocrine_tumors
Caption: A subset of **1**  Supplementary Information 2
Genes (64): ASGR1 OR52E8 PNOC IL17REL TNIP3 OR51B4 IL31RA SIRPA GABRB3 TRHR PRSS58 NPR3 GABRA2 ANTXR2 DDR2 NPR2 OR5M9 OR51B6 OR51V1 OR10G7 TRPM8 PRKCH ESM1 GYPA CSF2RB OR52N1 PATE4 OR51Q1 CEACAM1 LRP1B OR8G5 SMAD9 OR6X1 OR6T1 CYSLTR2 TAAR9 OR2H2 OR2D2 TAAR6 TIGIT OR5A2 OR13D1 OR10A3 OR2T3 IL6 OR52A1 TAAR2 PF4V1 OR52E2 OR2A2 RXFP4 GNAI1 DNTT TRPC7 OR51I2 OR10G9 TRPV5 PRSS1 ROBO4 TAAR5 OR1J2 C1D SORBS2 DMBT1

Column: 41598_2021_91934_MOESM2_ESM.xlsx-Receptor_Ligand-Unnamed_1
Caption: A subset of **1**  Supplementary Information 2
Genes (6): IL6 PNOC PDCD1LG2 F2 PPBP SST
